Paper: PMC11809898
Source: Rummagene, which extracts columns of genes from supplementary tables. Genes are given as human symbols even where the study used another organism, and not in the table's order.

Column: pntd.0012816.s002.docx-0-Gene
Genes (10): ACAN C3 CD55 CXCL8 GAPDH IL6 MMP1 MMP13 MMP3 RPL13A
